Paper: PMC8811133
Source: Rummagene, which extracts columns of genes from supplementary tables. Genes are given as human symbols even where the study used another organism, and not in the table's order.

Column: fmed-08-813119.nxml--Unnamed_0
Caption: immune target genes of each prescription were therapeutic targets of 9 kinds of prescription (**Table 4**)  The common immune target genes of each prescription were countedADRB2FOSHMOX1ICAM1IL6JUNNFKBIASTAT1IL1BPRKCBIKBKBIRF1
Genes (12): ADRB2, FOS, HMOX1, ICAM1, IKBKB, IL1B, IL6, IRF1, JUN, NFKBIA, PRKCB, STAT1

Column: fmed-08-813119.nxml--Unnamed_3
Genes (10): ADRB2, FOS, HMOX1, ICAM1, IL1B, IL6, IRF1, JUN, NFKBIA, STAT1
